Paper: PMC7710387
Gene lists read by software from the paper's tables and supplementary files (Rummagene). Names were converted to human gene symbols, whatever the organism studied; row order is not kept.

Column: abc8696.nxml--Likely_target
Genes (6): FOXL2 GATA2 HAND2 KCNAB1 WBP1 WNT4

Column: abc8696_Data_file_S4.tsv--hic_genes
Caption: Data file S4
Genes (13): CCDC142 CEP78 CLINT1 DGUOK GATA2 HAND2 INO80B KCNAB1 PSAT1 RASA2 SEMA5B WBP1 WDR54
